Gene lists read by software from the paper's tables and supplementary files (Rummagene). Names were converted to human gene symbols, whatever the organism studied; row order is not kept.

Genes (8): IL10, IL17A, IL18, IL4, IL6, MUC2, TJP1, TNF
Column: molecules-24-01139.nxml--Gene
Caption: to internal control as β-actin. Primer sequences of the target genes are described in **Table 5**  Primer sequences used for the real-time PCR analysisOccludinZO-1MUC-2IL-10TNF-aIL-6IL-17IL-4IL-18TLR 4TLR 2MyD 88P65β-Actin

Paper: PMC6470843
